Gene lists read by software from the paper's tables and supplementary files (Rummagene). Names were converted to human gene symbols, whatever the organism studied; row order is not kept.

Genes (14): ADCY5, GLIS3, SLC30A8, GCK, G6PC2, TCF7L2, PROX1, HNF1A, IGF2BP2, HHEX, CRY2, CDKAL1, SLC2A2, MTNR1B
Column: v1.xml-Table_1-Nearest_gene

Paper: PMC6051541
